Paper: PMC12258810
Gene lists read by software from the paper's tables and supplementary files (Rummagene). Names were converted to human gene symbols, whatever the organism studied; row order is not kept.

Column: KCBT_26_2523621.nxml-Table_1-Primer
Genes (5): GAPDH, HLA-A, HLA-B, HLA-C, NLRC5

Column: KCBT_26_2523621.nxml-Table_2-antibody
Genes (6): GAPDH, HLA-A, HLA-B, HLA-C, NLRC5, STAT1
